Paper: PMC12675283
Gene lists read by software from the paper's tables and supplementary files (Rummagene). Names were converted to human gene symbols, whatever the organism studied; row order is not kept.

Column: 44355_2025_44_MOESM1_ESM.pdf-0-Transcript
Genes (19): ANXA1 ASAH1 BMP2 CCL2 CEBPB G0S2 G6PD GPC1 HK2 IL1RN KIT LPL MYC NR1H4 NRG1 RGN S1PR3 SNCA SYK
